Gene lists read by software from the paper's tables and supplementary files (Rummagene). Names were converted to human gene symbols, whatever the organism studied; row order is not kept.

Genes (5): APC, DVL1, WNT3A, WNT4, WNT5A
Column: bjmg-28-1-bjmg-2025-0005.nxml-Table_2-Gene

Genes (6): APC, AXIN2, DVL1, WNT3A, WNT4, WNT5A
Column: bjmg-28-1-bjmg-2025-0005.nxml-Table_3-Group_Statistics

Paper: PMC12588069
